Gene lists read by software from the paper's tables and supplementary files (Rummagene). Names were converted to human gene symbols, whatever the organism studied; row order is not kept.

Genes (276): ABCA10, ABCA13, ABCA4, ABCB8, ABCC3, ABO, ACAA1, ACIN1, ACTR1B, ACTR3C, ADAMTS13, ADCY4, ADGRV1, AFAP1L2, AGRN, ALG8, ALOX15B, ANO10, ANXA11, AQP12B, ARHGAP21, ASB2, ASCC3, ASTN1, ATP10A, ATP2C2, AVPI1, BLTP1, BORCS5, BTNL2, C1GALT1C1L, C9orf43, CACNA1S, CAPN1, CAPN8, CBY2, CCDC68, CCDC85A, CCDC93, CCHCR1, CDC27, CDH23, CDHR1, CDRT15, CELSR1, CEP120, CETP, CFAP100, CFAP77, CFTR, CHAT, CLGN, CLTCL1, CMA1, CNTLN, CNTNAP4, COG4, COL18A1, COL6A3, COL6A6, COL9A3, CPNE1, CRYBB3, CRYBG1, CYP24A1, CYP2A7, DCAF4, DCHS1, DEF8, DEFB104B, DHRS4L2, DLG1, DLL3, DMD, DNAAF4, DNAH1, DNAH10, DNAH11, DNAH17, DNAH2, DNAH3, DNAH5, DNAH6, DNAH7, DNASE1L3, DUOX2, DYNC2H1, EFCAB13, ELMO3, ELN, ENDOV, ENGASE, ERCC4, ERV3-1, ETFA, EXO1, EXOSC3, F5, FAM81B, FANCI, FBLN1, FIRRM, FKBP2, FMO2, GCSAML, GEMIN5, GKN2, GPAT3, GSAP, GTF3C1, HGH1, HKDC1, HLA-A, HMCN2, HPS1, IGSF9, IL17RB, ITSN2, JUP, KAT14, KBTBD8, KIRREL2, KPNA2, KRT33B, KRT5, KRT74, KRTAP11-1, L3HYPDH, LAIR2, LAMA1, LAMB2, LMO7, LMOD3, LOC114841035, LOXHD1, LPA, LRBA, LRP5, LRRC9, LSS, LYLDT1, MADD, MAPK6, MARCHF8, MAST2, MC1R, MED16, MGAM2, MGMT, MIEF1, MIOX, MLXIPL, MOK, MPDZ, MS4A5, MUC6, MUS81, MYH7B, MYH8, MYO15B, MYO18B, MYO1H, MYOF, MYOM1, NAV2, NDUFV3, NEB, NEBL, NID2, NOC3L, NPHS1, NRG1, NTN5, NTRK1, NTSR1, NVL, ODR4, OPRM1, OR1D2, OR4S1, OR56A5, OR5AR1, OR5M11, OR8H2, OR8I2, OR8U3, OSBP2, OVCH2, P2RX7, P3H3, PABPC1, PATJ, PCMTD1, PCNT, PEX26, PFAS, PGM1, PITRM1, PKD1L2, PKHD1L1, PLBD1, PLEKHG7, PLXDC1, PNLIPRP3, POLQ, POLR1B, PPID, PRAMEF2, PRSS55, RASAL1, RD3L, RGS11, RGSL1, RHPN2, RPL3L, RRP15, RTL9, RYR1, SAT2, SCCPDH, SCUBE2, SDCBP2, SDR42E2, SEC16B, SKA3, SKIC2, SLC39A11, SLC5A4, SLCO1A2, SNCAIP, STAMBPL1, STARD3, STK36, STKLD1, SVEP1, SYNE2, TACC2, TARBP1, TAS2R43, TCIRG1, TEX51, TIGD3, TLN2, TLR5, TNC, TNK1, TOR1B, TPMT, TRERF1, TRIM16, TTC21A, TTC27, TTC3, TTLL1, TTLL3, TTN, TUBA8, TUBB1, TYK2, U2AF1L4, UBASH3A, UBE3B, USP8, VPS13C, VWA3B, VWDE, VWF, WDR55, WDSUB1, XRCC1, YJU2B, ZDHHC12, ZFPL1, ZNF608, ZNF77, ZRANB2
Column: pgen.1011058.s002.xlsx-Sheet1-Gene_ID
Caption: first group and one with an exceptionally high variant load in the second group (**S2 Table**)  Outlier genes from the MUSC cohort analyses.(XLSX)  Click here for additional data file

Genes (279): ABCA10, ABCA13, ABCA4, ABCB8, ABCC3, ABO, ACAA1, ACIN1, ACTR1B, ACTR3C, ADAMTS13, ADCY4, ADGRV1, AFAP1L2, AGRN, ALG8, ALOX15B, ANO10, ANXA11, AQP12B, ARHGAP21, ASB2, ASCC3, ASTN1, ATP10A, ATP2C2, AVPI1, BLTP1, BORCS5, BTNL2, C1GALT1C1L, C9orf43, CACNA1S, CAPN1, CAPN8, CBY2, CCDC68, CCDC85A, CCDC93, CCHCR1, CDC27, CDH23, CDHR1, CDRT15, CELSR1, CEP120, CETP, CFAP100, CFAP77, CFTR, CHAT, CLGN, CLTCL1, CMA1, CNTLN, CNTNAP4, COG4, COL18A1, COL6A3, COL6A6, COL9A3, CPNE1, CRYBB3, CYP24A1, CYP2A7, DCAF4, DCHS1, DEF8, DEFB104B, DHRS4L2, DLG1, DLL3, DMD, DNAAF4, DNAH1, DNAH10, DNAH11, DNAH17, DNAH2, DNAH3, DNAH5, DNAH6, DNAH7, DNASE1L3, DUOX2, DYNC2H1, EFCAB13, ELMO3, ELN, ENDOV, ENGASE, ERCC4, ERV3-1, ETFA, EXO1, EXOSC3, F5, FAM81B, FANCI, FBLN1, FIRRM, FKBP2, FMO2, GCSAML, GEMIN5, GKN2, GPAT3, GSAP, GTF3C1, HGH1, HKDC1, HLA-A, HMCN2, HPS1, IGSF9, IL17RB, ITSN2, JUP, KBTBD8, KIRREL2, KPNA2, KRT33B, KRT5, KRT74, KRTAP11-1, L3HYPDH, LAIR2, LAMA1, LAMB2, LMO7, LMOD3, LOC114841035, LOXHD1, LPA, LRBA, LRP5, LRRC9, LSS, LYLDT1, MADD, MAPK6, MARCHF8, MAST2, MC1R, MED16, MGAM2, MGMT, MIEF1, MIOX, MLXIPL, MOK, MPDZ, MS4A5, MT-ATP6, MT-CO1, MT-CO3, MT-CYB, MT-ND2, MT-ND5, MUC6, MUS81, MYH7B, MYH8, MYO15B, MYO18B, MYO1H, MYOF, MYOM1, NAV2, NDUFV3, NEB, NEBL, NID2, NOC3L, NPHS1, NRG1, NTN5, NTRK1, NTSR1, NVL, ODR4, OPRM1, OR1D2, OR4S1, OR56A5, OR5AR1, OR5M11, OR8H2, OR8I2, OR8U3, OSBP2, OVCH2, P2RX7, P3H3, PABPC1, PATJ, PCMTD1, PCNT, PEX26, PFAS, PGM1, PITRM1, PKD1L2, PKHD1L1, PLBD1, PLEKHG7, PLXDC1, PNLIPRP3, POLQ, POLR1B, PPID, PRAMEF2, PRSS55, RASAL1, RD3L, RGS11, RGSL1, RHPN2, RPL3L, RRP15, RTL9, RYR1, SAT2, SCCPDH, SCUBE2, SDCBP2, SDR42E2, SEC16B, SKA3, SKIC2, SLC39A11, SLC5A4, SLCO1A2, SNCAIP, STAMBPL1, STARD3, STK36, STKLD1, SVEP1, SYNE2, TACC2, TARBP1, TAS2R43, TCIRG1, TIGD3, TLN2, TLR5, TNC, TNK1, TOR1B, TPMT, TRERF1, TRIM16, TTC21A, TTC27, TTC3, TTLL1, TTLL3, TTN, TUBA8, TUBB1, TYK2, U2AF1L4, UBASH3A, UBE3B, USP8, VPS13C, VWA3B, VWDE, VWF, WDR55, WDSUB1, XRCC1, YJU2B, ZDHHC12, ZFPL1, ZNF608, ZNF77, ZRANB2
Column: pgen.1011058.s002.xlsx-Sheet1-Gene_name
Caption: first group and one with an exceptionally high variant load in the second group (**S2 Table**)  Outlier genes from the MUSC cohort analyses.(XLSX)  Click here for additional data file

Genes (421): AARS2, ABCA7, ABCB5, ABCB6, ABCB8, ABCC11, ABCC3, ABCE1, ABHD12B, ABHD16B, ACAA1, ACACB, ACIN1, ACTR1B, ADAMTS13, ADAMTS14, ADAMTS17, AGER, AK2, ALDH16A1, ALDH4A1, ALPK2, AMPD1, ANK1, ANKLE1, ANO10, ANO4, ANXA11, AP2A2, APMAP, APOE, AQP10, AQP12B, ARHGAP5, ARMC3, ARSA, ASB2, ASCC3, ASTN1, ATG4D, ATM, ATP10A, ATP13A5, ATP2C2, ATP6V0A2, ATXN2L, BCL11B, BEST3, BHMT, BMS1, BORCS5, BRF2, C1QTNF9, C1orf105, C2CD3, C3, C4orf50, CA5A, CABIN1, CACNB3, CACNG4, CACNG6, CACNG8, CAND1, CAPN13, CAPN8, CBY2, CCDC7, CCDC73, CCDC81, CCDC85A, CCDC88C, CCHCR1, CCNF, CD109, CD200, CDH15, CDNF, CDS2, CDX2, CENATAC, CEP350, CFAP77, CHAT, CHD1L, CHMP4C, CHRNA3, CHST8, CIMIP2B, CKAP2L, CLEC7A, CLIP1, CLN3, CLTCL1, CNTNAP3, COL11A2, COL15A1, COL18A1, COL6A3, COMP, CPA6, CPAP, CPNE1, CRYBG1, CSF2RB, CUBN, CYP2A7, CYP2D6, DEFB104B, DGAT1, DGLUCY, DHDH, DHRS4L2, DHX57, DHX58, DISP3, DLEC1, DLG1, DNAAF4, DNAH1, DNAH11, DNAH12, DNAH3, DNAH8, DNAJC21, DNASE1L1, DNASE1L3, DOCK8, DPP4, DRC1, DSCAML1, DSP, DUSP5, DYSF, ECHDC3, ECM1, EDRF1, EIF5B, ELN, ELP1, EP400, EPG5, EPHB2, ERCC4, ETNK1, EVA1A, EVA1C, EXO1, FAM13B, FAM171B, FAM50B, FAM8A1, FANCI, FASTKD5, FKBP2, FKTN, FLNC, FLT4, FMO2, FRMD4A, FXR2, G6PD, GALC, GAN, GBP6, GCSAML, GFAP, GKN2, GLI1, GLI2, GNAT2, GNB3, GOLGA3, GORASP1, GPCPD1, GPRC6A, GPSM2, GREB1L, GRIN3A, GSAP, GSDMA, GSDMC, GTF3C1, HCFC1, HERC1, HOXC13, HPS1, HTT, HYDIN, IFNLR1, IFT46, IGSF9, IKZF1, IL17F, IL17RB, INTS7, ISX, ITSN2, KAT14, KATNIP, KCNK6, KIF18A, KLHL8, KMT2C, KMT5A, KRT31, KRT33B, KRT38, L3HYPDH, LAMA4, LGR4, LILRA1, LILRB4, LIMS1, LLGL2, LMAN1L, LOC114841035, LPO, LRBA, LRP4, LRRC51, LSR, LTBP1, LTBP2, LZTS3, MAN2A2, MAPK6, MAST2, MC1R, METTL22, METTL2B, MGAT4B, MGMT, MICAL2, MICU2, MINAR1, MLPH, MMP14, MMP8, MNS1, MOCS2, MOK, MPST, MRGPRX3, MRPL37, MSANTD1, MSANTD2, MT1E, MTMR11, MUC16, MVB12A, MYC, MYH7B, MYO18B, MYO1C, MYPN, NBAS, NBPF3, NDUFV3, NEUROD4, NFIL3, NHSL2, NID2, NOS1, NOTCH1, NPFFR1, NRAP, NRDE2, NSDHL, OR1J1, OR1Q1, OR52N2, OR5M11, OR8H2, OR8I2, OR8U3, OSBPL1A, OSGIN1, OTOGL, P2RX6, PABPC1, PAM, PANK3, PATJ, PCIF1, PDCL3, PDE11A, PDE4DIP, PET100, PEX6, PIBF1, PIGO, PIK3C3, PKD1L2, PKDCC, PKHD1L1, PKP3, PLBD1, PLCG2, PLEKHG5, PLLP, PLSCR1, PLXDC1, PLXNB3, POLQ, POLR1B, POMGNT1, POU6F2, PPM1J, PPP1R26, PRR5L, PRRC2A, PRSS55, PSEN1, PSORS1C2, PTH2R, R3HDM1, RASA2, RASAL1, RBMX, RDH11, RNF128, RPH3A, RPL3L, RTL9, S1PR3, SACK1C, SAG, SAT2, SCCPDH, SCEL, SCIN, SCUBE2, SDK2, SEMA6D, SERINC2, SERPINA1, SGIP1, SH3PXD2B, SHQ1, SKA3, SLC15A1, SLC22A5, SLC22A6, SLC2A8, SLC39A2, SLC44A4, SLC5A4, SLC6A18, SMC2, SORBS2, SORL1, SP100, SPPL2A, SPTBN5, SQLE, SRCAP, STAG3, STAMBPL1, STAP2, STKLD1, SVOPL, SYNE1, SYNE2, SYNJ2, TAAR2, TACC2, TBX15, TBX22, TCN2, TDRD1, TEP1, TET2, TG, TIGD3, TMC6, TMC8, TMEM132E, TMEM270, TNC, TNFRSF21, TOE1, TOGARAM1, TOMT, TP53BP2, TPMT, TPPP2, TRAP1, TRIM47, TRIM65, TRPM6, TSEN54, TSG101, TTC27, TTN, TUBB1, TXNL4A, TYSND1, UGT2A1, UMODL1, UNC13B, UNC93A, USP31, USP6, USP8, UTP23, VAT1L, VIT, VPS13C, VWDE, WDFY3, WDR17, WNT5B, WWC3, WWTR1, XIRP1, ZDHHC1, ZFHX3, ZFP36, ZMYM3, ZZEF1
Column: pgen.1011058.s004.xlsx-Sheet1-Gene_ID
Caption: Each point represents a gene. Outliers (S2 and **S4**)  Outlier genes from the TwinsUK cohort analyses.(XLSX)  Click here for additional data file

Genes (419): AARS2, ABCA7, ABCB5, ABCB6, ABCB8, ABCC11, ABCC3, ABCE1, ABHD12B, ABHD16B, ACAA1, ACACB, ACIN1, ACTR1B, ADAMTS13, ADAMTS14, ADAMTS17, AGER, AK2, ALDH16A1, ALDH4A1, ALPK2, AMPD1, ANK1, ANKLE1, ANO10, ANO4, ANXA11, AP2A2, APMAP, APOE, AQP10, AQP12B, ARHGAP5, ARMC3, ARSA, ASB2, ASCC3, ASTN1, ATG4D, ATM, ATP10A, ATP13A5, ATP2C2, ATP6V0A2, ATXN2L, BCL11B, BEST3, BHMT, BMS1, BORCS5, BRF2, C1QTNF9, C1orf105, C2CD3, C3, C4orf50, CA5A, CABIN1, CACNB3, CACNG4, CACNG6, CACNG8, CAND1, CAPN13, CAPN8, CBY2, CCDC7, CCDC73, CCDC81, CCDC85A, CCDC88C, CCHCR1, CCNF, CD109, CD200, CDH15, CDNF, CDS2, CDX2, CENATAC, CEP350, CFAP77, CHAT, CHD1L, CHMP4C, CHRNA3, CHST8, CIMIP2B, CKAP2L, CLEC7A, CLIP1, CLN3, CLTCL1, CNTNAP3, COL11A2, COL15A1, COL18A1, COL6A3, COMP, CPA6, CPAP, CPNE1, CSF2RB, CUBN, CYP2A7, CYP2D6, DEFB104B, DGAT1, DGLUCY, DHDH, DHRS4L2, DHX57, DHX58, DISP3, DLEC1, DLG1, DNAAF4, DNAH1, DNAH11, DNAH12, DNAH3, DNAH8, DNAJC21, DNASE1L1, DNASE1L3, DOCK8, DPP4, DRC1, DSCAML1, DSP, DUSP5, DYSF, ECHDC3, ECM1, EDRF1, EIF5B, ELN, ELP1, EP400, EPG5, EPHB2, ERCC4, ETNK1, EVA1A, EVA1C, EXO1, FAM13B, FAM171B, FAM50B, FAM8A1, FANCI, FASTKD5, FKBP2, FKTN, FLNC, FLT4, FMO2, FRMD4A, FXR2, G6PD, GALC, GAN, GBP6, GCSAML, GFAP, GKN2, GLI1, GLI2, GNAT2, GNB3, GOLGA3, GORASP1, GPCPD1, GPRC6A, GPSM2, GREB1L, GRIN3A, GSAP, GSDMA, GSDMC, GTF3C1, HCFC1, HERC1, HOXC13, HPS1, HTT, HYDIN, IFNLR1, IFT46, IGSF9, IKZF1, IL17F, IL17RB, INTS7, ISX, ITSN2, KATNIP, KCNK6, KIF18A, KLHL8, KMT2C, KMT5A, KRT31, KRT33B, KRT38, L3HYPDH, LAMA4, LGR4, LILRA1, LILRB4, LIMS1, LLGL2, LMAN1L, LOC114841035, LPO, LRBA, LRP4, LRTOMT, LSR, LTBP1, LTBP2, MAN2A2, MAPK6, MAST2, MC1R, METTL22, METTL2B, MGAT4B, MGMT, MICAL2, MICU2, MINAR1, MLPH, MMP14, MMP8, MNS1, MOCS2, MOK, MPST, MRGPRX3, MRPL37, MSANTD1, MSANTD2, MT-CYB, MT-ND2, MT1E, MTMR11, MUC16, MVB12A, MYC, MYH7B, MYO18B, MYO1C, MYPN, NBAS, NBPF3, NDUFV3, NEUROD4, NFIL3, NHSL2, NID2, NOS1, NOTCH1, NPFFR1, NRAP, NRDE2, NSDHL, OR1J1, OR1Q1, OR52N2, OR5M11, OR8H2, OR8I2, OR8U3, OSBPL1A, OSGIN1, OTOGL, P2RX6, PABPC1, PAM, PANK3, PATJ, PCIF1, PDCL3, PDE11A, PDE4DIP, PET100, PEX6, PIBF1, PIGO, PIK3C3, PKD1L2, PKDCC, PKHD1L1, PKP3, PLBD1, PLCG2, PLEKHG5, PLLP, PLSCR1, PLXDC1, PLXNB3, POLQ, POLR1B, POMGNT1, POU6F2, PPM1J, PPP1R26, PRR5L, PRRC2A, PRSS55, PSEN1, PSORS1C2, PTH2R, R3HDM1, RASA2, RASAL1, RBMX, RDH11, RNF128, RPH3A, RPL3L, RTL9, S1PR3, SACK1C, SAG, SAT2, SCCPDH, SCEL, SCIN, SCUBE2, SDK2, SEMA6D, SERINC2, SERPINA1, SGIP1, SH3PXD2B, SHQ1, SKA3, SLC15A1, SLC22A5, SLC22A6, SLC2A8, SLC39A2, SLC44A4, SLC5A4, SLC6A18, SMC2, SORBS2, SORL1, SP100, SPPL2A, SPTBN5, SQLE, SRCAP, STAG3, STAMBPL1, STAP2, STKLD1, SVOPL, SYNE1, SYNE2, SYNJ2, TAAR2, TACC2, TBX15, TBX22, TCN2, TDRD1, TEP1, TET2, TG, TIGD3, TMC6, TMC8, TMEM132E, TMEM270, TNC, TNFRSF21, TOE1, TOGARAM1, TP53BP2, TPMT, TPPP2, TRAP1, TRIM47, TRIM65, TRPM6, TSEN54, TSG101, TTC27, TTN, TUBB1, TXNL4A, TYSND1, UGT2A1, UMODL1, UNC13B, UNC93A, USP31, USP6, USP8, UTP23, VAT1L, VIT, VPS13C, VWDE, WDFY3, WDR17, WNT5B, WWC3, WWTR1, XIRP1, ZDHHC1, ZFHX3, ZFP36, ZMYM3, ZZEF1
Column: pgen.1011058.s004.xlsx-Sheet1-Gene_name
Caption: Each point represents a gene. Outliers (S2 and **S4**)  Outlier genes from the TwinsUK cohort analyses.(XLSX)  Click here for additional data file

Genes (127): ACTG1, ADGRV1, ATOH1, ATP11A, ATP2B2, ATP6V1B2, BSND, CABP2, CDC14A, CDH23, CEACAM16, CEP250, CHD7, CIB2, CLDN14, CLDN9, CLIC5, CLPP, CLRN1, CLRN2, COCH, COL11A1, COL11A2, COL1A1, COL4A3, COL4A4, COL9A1, COL9A2, COL9A3, CRYM, DIAPH3, DMD, EDN3, EDNRB, ELMOD3, EPS8, EPS8L2, ESPN, ESRRB, EYA1, EYA4, FOXI1, GAS2, GIPC3, GJB2, GJB3, GJB6, GLI3, GPR156, GPSM2, GRXCR1, GRXCR2, GSDME, HARS1, HGF, HOMER2, HOXA2, HOXB1, ILDR1, KCNE1, KCNJ10, KCNQ1, KCNQ4, KITLG, LHFPL5, LOXHD1, LRTOMT, MAP1B, MARVELD2, MINAR2, MITF, MPZL2, MSRB3, MYH9, MYO15A, MYO3A, MYO6, MYO7A, NDP, OTOA, OTOF, OTOG, OTOGL, P2RX2, PAX3, PCDH15, PDZD7, PEX1, PJVK, PLS1, POU3F4, POU4F3, PPIP5K2, PTPRQ, RDX, REST, RIPOR2, ROR1, S1PR2, SERPINB6, SIX1, SLC12A2, SLC17A8, SLC26A4, SLC26A5, SLC7A8, SLITRK6, SMPX, SOX10, SPNS2, ST3GAL5, STRC, SYNE4, TCOF1, TECTA, TMC1, TMIE, TMPRSS3, TMTC4, TPRN, TRIM71, TRIOBP, USH1C, USH1G, USH2A, WBP2, WHRN
Column: pgen.1011058.s006.xlsx-human_and_mouse_deafness_genes-Unnamed_3
Caption: of 774 genes which are known to underlie hearing loss in humans and/or mice (**S6 Table**)  Genes known to underlie hearing loss in humans and/or in mice.(XLSX)  Click here for additional data file

Genes (127): ACTG1, ADGRV1, ATOH1, ATP11A, ATP2B2, ATP6V1B2, BSND, CABP2, CDC14A, CDH23, CEACAM16, CEP250, CHD7, CIB2, CLDN14, CLDN9, CLIC5, CLPP, CLRN1, CLRN2, COCH, COL11A1, COL11A2, COL1A1, COL4A3, COL4A4, COL9A1, COL9A2, COL9A3, CRYM, DIAPH3, DMD, EDN3, EDNRB, ELMOD3, EPS8, EPS8L2, ESPN, ESRRB, EYA1, EYA4, FOXI1, GAS2, GIPC3, GJB2, GJB3, GJB6, GLI3, GPR156, GPSM2, GRXCR1, GRXCR2, GSDME, HARS1, HGF, HOMER2, HOXA2, HOXB1, ILDR1, KCNE1, KCNJ10, KCNQ1, KCNQ4, KITLG, LHFPL5, LOXHD1, LRRC51, MAP1B, MARVELD2, MINAR2, MITF, MPZL2, MSRB3, MYH9, MYO15A, MYO3A, MYO6, MYO7A, NDP, OTOA, OTOF, OTOG, OTOGL, P2RX2, PAX3, PCDH15, PDZD7, PEX1, PJVK, PLS1, POU3F4, POU4F3, PPIP5K2, PTPRQ, RDX, REST, RIPOR2, ROR1, S1PR2, SERPINB6, SIX1, SLC12A2, SLC17A8, SLC26A4, SLC26A5, SLC7A8, SLITRK6, SMPX, SOX10, SPNS2, ST3GAL5, STRC, SYNE4, TCOF1, TECTA, TMC1, TMIE, TMPRSS3, TMTC4, TPRN, TRIM71, TRIOBP, USH1C, USH1G, USH2A, WBP2, WHRN
Column: pgen.1011058.s006.xlsx-human_and_mouse_deafness_genes-Unnamed_4
Caption: of 774 genes which are known to underlie hearing loss in humans and/or mice (**S6 Table**)  Genes known to underlie hearing loss in humans and/or in mice.(XLSX)  Click here for additional data file

Genes (94): ADCY1, AFG2A, AIFM1, AMMECR1, ARSG, BCS1L, BDP1, BTD, CCDC50, CD164, CEP78, CHSY1, CISD2, COL4A5, COL4A6, DCAF17, DCDC2, DIABLO, DIAPH1, DMXL2, DNMT1, DSPP, ERAL1, ESRP1, FDXR, FITM2, GAB1, GGPS1, GJB1, GJE1, GPRASP2, GRAP, GREB1L, GRHL2, HARS2, HSD17B4, IFNLR1, KARS1, KMT2D, LARS2, LRP5, MAN2B1, MASP1, MCM2, MEPE, MET, MIA3, MT-CO2, MT-ND1, MYH14, NARS2, NCOA3, NLRP3, OSBPL2, PAX1, PDE1C, PEX26, PEX6, PNPT1, POLR1B, POLR1C, POLR1D, PRKCB, PRORP, PRPS1, PSMC3, PTPN11, RMND1, SCD5, SCN3A, SEMA3E, SIX5, SLC22A4, SLC33A1, SLC44A4, SLC52A2, SLC52A3, SNAI2, SUCLA2, TBC1D24, TBL1Y, TIMM8A, TJP2, TMEM126A, TMEM132E, TNC, TRMT10C, TRRAP, TSPEAR, TUBB4B, TWNK, TXNL4A, USP48, WFS1
Column: pgen.1011058.s006.xlsx-human_deafness_genes-Unnamed_2
Caption: of 774 genes which are known to underlie hearing loss in humans and/or mice (**S6 Table**)  Genes known to underlie hearing loss in humans and/or in mice.(XLSX)  Click here for additional data file

Genes (91): ADCY1, AFG2A, AIFM1, AMMECR1, ARSG, BCS1L, BDP1, BTD, CCDC50, CD164, CEP78, CHSY1, CISD2, COL4A5, COL4A6, DCAF17, DCDC2, DIABLO, DIAPH1, DMXL2, DNMT1, DSPP, ERAL1, ESRP1, FDXR, FITM2, GAB1, GGPS1, GJB1, GJE1, GPRASP2, GRAP, GRHL2, HARS2, HSD17B4, IFNLR1, KARS1, KMT2D, LARS2, LRP5, MAN2B1, MASP1, MCM2, MEPE, MET, MIA3, MYH14, NARS2, NCOA3, NLRP3, OSBPL2, PAX1, PDE1C, PEX26, PEX6, PNPT1, POLR1B, POLR1C, POLR1D, PRKCB, PRORP, PRPS1, PSMC3, PTPN11, RMND1, SCD5, SCN3A, SEMA3E, SIX5, SLC22A4, SLC33A1, SLC44A4, SLC52A2, SLC52A3, SNAI2, SUCLA2, TBC1D24, TBL1Y, TIMM8A, TJP2, TMEM126A, TMEM132E, TNC, TRMT10C, TRRAP, TSPEAR, TUBB4B, TWNK, TXNL4A, USP48, WFS1
Column: pgen.1011058.s006.xlsx-human_deafness_genes-Unnamed_3
Caption: of 774 genes which are known to underlie hearing loss in humans and/or mice (**S6 Table**)  Genes known to underlie hearing loss in humans and/or in mice.(XLSX)  Click here for additional data file

Genes (505): AAK1, ABHD12, ABLIM2, ACAN, ACSL4, ACTB, ACTL6B, ACVR2A, ADAMTS15, ADGRB1, ADIPOQ, ADIPOR1, AFAP1L2, AGAP1, AHRR, AHSG, ALDOC, ALMS1, ANKRD11, ANKRD24, AP1G1, AP3D1, AP3M2, AP3S1, APAF1, APOE, APP, AQP4, ARHGAP21, ARHGAP29, ARSA, ARSB, ARV1, ASIC3, ASPN, ATF2, ATG4B, ATOH8, ATP2B1, ATP6V0A4, ATP6V1B1, ATP8A2, ATP8B1, AXIN1, BAIAP2L2, BAP1, BARHL1, BBS1, BBS4, BCL2, BDNF, BHLHE40, BICD1, BLOC1S4, BLOC1S5, BLOC1S6, BLVRB, BMI1, BMP4, BPIFA1, BRD2, BSN, C2CD2L, CACHD1, CACNA1D, CACNA2D3, CACNB2, CACNG2, CAMLG, CAMSAP3, CAPZB, CASP3, CBLN3, CCDC88C, CCDC92, CCN5, CDC37L1, CDC42, CDC50B, CDCA5, CDK14, CDK5RAP1, CDKN1B, CDKN2D, CELSR1, CEP85L, CES1, CETN2, CFH, CGA, CHD4, CHRNA9, CHRNB2, CIMAP1D, CIMIP2B, CKB, CLDN11, CLEC16A, CLUH, COL2A1, CORO1C, CPLX1, CS, CSF1, CSF1R, CSNK1G2, CSNK1G3, CSTB, CTNNB1, CTSD, CXCR2, CXXC1, CYBA, CYP17A1, CYS1, DBNL, DCLK1, DCTD, DDR1, DIO2, DIO3, DLX1, DLX5, DNAJC14, DNAJC5, DNASE1, DNM1, DNM3, DNMBP, DOCK9, DUOX2, DUOXA2, DUSP6, DVL3, DYNC1LI1, EBF1, EDNRA, EFNB2, ELMO3, ELMOD1, EMB, EMX2, ENPP1, EPHA4, EPHB1, EPHB2, EPHB3, EPN3, EPYC, ERBB4, ERCC1, ERCC6, ERCC8, ERLEC1, ESPNL, ESR2, ESRRG, EWSR1, FADS3, FAM107B, FAM20C, FAS, FBXL15, FBXL8, FBXO11, FBXO2, FBXO24, FBXO33, FBXO41, FERRY3, FGF20, FGF23, FGF3, FGFR1, FGFR2, FGFR3, FHOD3, FIGN, FOS, FOXG1, FOXO3, FRS2, FSCN2, FST, FTL, FZD4, GABRA5, GABRB2, GABRB3, GAS2L2, GATA2, GATA3, GBX2, GET1, GFI1, GGA1, GGT1, GJC3, GNE, GOLPH3, GPR152, GPR50, GPX1, GRID1, GUSB, HCN1, HCN2, HERC1, HES1, HES5, HIPK3, HIRIP3, HMX2, HMX3, HOXA1, HOXB2, HPN, IDS, IDUA, IFT20, IFT56, IFT88, IGF1, IKZF2, IKZF5, IL10RA, IL1R2, INSM1, IRS1, IRS2, ISL1, ITGA8, JAG1, JAG2, KCNA10, KCNJ13, KCNK5, KCNMA1, KIF13A, KIF3A, KIF5A, KIT, KL, KLC2, KLHDC7B, KLHL18, KLK5, KRTCAP2, LAMA2, LARGE1, LATS1, LBH, LDHB, LFNG, LGALS3, LHX3, LIN28B, LMNA, LMO4, LMO7, LMX1A, LRIG1, LRIG2, LRIG3, LRP2, LRRTM3, LSM1, LSM14A, MAFB, MAG, MANF, MAP1A, MAP1S, MAP3K1, MAP3K4, MAZ, MBP, MCIDAS, MCOLN3, MCPH1, MCU, MDK, MECOM, MED25, MED28, METTL5, MGRN1, MIF, MKKS, MKRN2, MMP14, MOS, MPDZ, MPV17, MREG, MYC, MYCN, MYH1, MYO18B, NAGLU, NAV2, NECTIN1, NECTIN3, NEDD4L, NEK5, NEU1, NEUROD1, NEUROG1, NF2, NFATC3, NFKB1, NGFR, NHERF1, NIN, NISCH, NLK, NOG, NOTCH1, NOTCH3, NOX3, NOXO1, NPC1, NPR3, NPTN, NR2F1, NR4A3, NRP1, NTF3, NTN1, NTRK2, NTRK3, OC90, OCLN, OPA1, OSBPL8, OTOP1, OTOS, OTX1, OXGR1, OXSM, P3H1, PAK1, PANX1, PAX2, PAX8, PAX9, PCP4L1, PCYOX1L, PEX3, PGAM5, PHEX, PHF20, PHF3, PHF6, PIEZO1, PIEZO2, PKD1, PKHD1L1, PLAG1, PLCB4, PLIN4, PLSCR5, PMP22, PNOC, POLG, POU1F1, POU4F1, PPFIA3, PPM1A, PPP1R14A, PPP2R5E, PRDM16, PRKRA, PRMT9, PROP1, PRRC2C, PRRX1, PSAP, PTCHD1, PTEN, PTK7, PTN, PTPN6, QKI, RAB11A, RAB11FIP3, RAB39B, RAF1, RAP1GAP2, RB1, RBPJ, RELCH, RERE, RET, RFXAP, RGS12, RICTOR, RPL38, RRBP1, RTN4, SALL1, SALL4, SCAMP2, SCARB2, SCN8A, SCRIB, SCUBE3, SELENOK, SEMA3F, SETD5, SFSWAP, SGMS1, SH3PXD2B, SHANK2, SLC12A6, SLC12A7, SLC19A2, SLC1A3, SLC30A4, SLC44A2, SLC4A10, SLC4A11, SLC4A2, SLC4A7, SLC5A5, SLC7A11, SLC7A14, SLC9A6, SMARCC2, SMS, SNAP25, SNAP91, SOBP, SOD1, SORCS2, SOX2, SOX9, SPRED1, SPRY2, SPTBN1, SPTBN4, SRRM4, SRSF7, STK11, STRN, SUN1, SYNCRIP, SYNJ2, TBCE, TBX1, TBX10, TBX18, TECTB, TESK2, TFAP2A, TGFA, TGFB2, TGIF1, THBS2, THRA, THRB, TMC2, TMCO6, TMEM135, TMEM145, TMEM51, TMEM63B, TMPRSS2, TNF, TNFRSF11B, TOX, TPO, TRAM2, TRIM37, TRIM39, TRPV4, TSHR, TTC8, TUB, U2AF2, UBE2B, UBE2G1, UBE2W, UBE3B, UCN, USP30, USP39, USP42, USP43, USP53, VANGL2, VTI1A, WARS2, WDR45, WDTC1, XIRP2, XPA, YWHAE, YWHAH, ZCCHC14, ZEB1, ZFYVE26, ZNF24, ZNF469, ZNF775
Column: pgen.1011058.s006.xlsx-mouse_deafness_genes-Unnamed_3; pgen.1011058.s006.xlsx-mouse_deafness_genes-Unnamed_4
Caption: of 774 genes which are known to underlie hearing loss in humans and/or mice (**S6 Table**)  Genes known to underlie hearing loss in humans and/or in mice.(XLSX)  Click here for additional data file

Paper: PMC10718637
